Gene lists read by software from the paper's tables and supplementary files (Rummagene). Names were converted to human gene symbols, whatever the organism studied; row order is not kept.

Genes (75): AASDH, AGMO, ALPG, ALPK2, ATP1A4, BST1, BTBD9, C1orf105, CCDC191, CDCA2, CFAP47, CFHR5, CHST15, CNOT1, CPN2, CR1L, CSE1L, CYFIP2, DCHS2, DDX31, DGCR2, DNAH14, DRP2, ERRFI1, FAM111A, FER1L6, FTCD, H1-8, HNRNPA1L2, IGSF10, IL32, KCNJ14, KIF19, KMT2C, KRTAP24-1, KRTCAP3, LFNG, MAP7D3, MEGF6, MUC12, MZT2A, NLRP8, NOP16, OR4N4, OR6C6, PASK, PHKG1, PHLDB3, POLR3H, PRSS48, PRX, PSMB11, RBM43, RTKN2, SF3B3, SIGLEC15, SLC22A9, SLC7A9, STOX1, SUSD2, TAPBPL, TLCD1, TLR1, TREH, TSPOAP1, TSSK1B, TTLL5, UNC50, VWA2, WHAMM, XIRP2, ZC2HC1C, ZNF677, ZNF717, ZSCAN18
Column: pone.0150426.s003.xlsx-Data-EnsGene
Caption: were carrier of a rare loss of function variant in a known epilepsy gene (**S2 Table**)  Rare loss of function variants in 17 epilepsy patients with known HGMD SCN1A variants.(XLSX)  Click here for additional data file

Genes (77): AASDH, AGMO, ALPG, ALPK2, ATP1A4, BST1, BTBD9, C1orf105, CCDC191, CDCA2, CFAP47, CFHR5, CHST15, CNOT1, CPN2, CR1L, CSE1L, CYFIP2, DCHS2, DDX31, DGCR2, DNAH14, DRP2, ERRFI1, FAM111A, FER1L6, FTCD, H1-8, HNRNPA1L2, IGSF10, IL32, KCNJ14, KIF19, KMT2C, KRTAP24-1, KRTCAP3, LFNG, MAP7D3, MEGF6, MUC12, MZT2A, NLRP8, NOP16, OR4N4, OR6C6, PASK, PHKG1, PHLDB3, POLR3H, PRR21, PRSS48, PRX, PSMB11, RBM43, RTKN2, SF3B3, SIGLEC15, SLC22A9, SLC7A9, STOX1, SUSD2, TAPBPL, TCEAL6, TLCD1, TLR1, TREH, TSPOAP1, TSSK1B, TTLL5, UNC50, VWA2, WHAMM, XIRP2, ZC2HC1C, ZNF677, ZNF717, ZSCAN18
Column: pone.0150426.s003.xlsx-Data-HGNC

Genes (303): ABCC8, ACY1, ADGRG1, ADGRV1, ADSL, AGA, AHI1, ALDH4A1, ALDH5A1, ALDH7A1, ALG1, ALG12, ALG2, ALG3, ALG6, ALG8, ALG9, AMT, APTX, ARFGEF2, ARG1, ARHGEF9, ARL13B, ARSA, ARSB, ARX, ASPA, ASPM, ATIC, ATP1A2, ATP2A2, ATP6AP2, ATP6V0A2, ATPAF2, ATR, ATRX, B4GALT1, BCS1L, BRAF, BRD2, BTD, BUB1B, CACNA1A, CACNA1H, CACNB4, CASK, CASR, CBL, CC2D2A, CCDC88C, CDK5RAP2, CDKL5, CEP152, CEP290, CHRNA2, CHRNA4, CHRNB2, CLCN2, CLCNKA, CLCNKB, CLN3, CLN5, CLN6, CLN8, CNTNAP2, COG1, COG7, COG8, COL18A1, COL4A1, COQ2, COQ8A, COQ9, COX10, COX15, CPAP, CPT2, CSTB, CTSA, CTSD, CUL4B, DCX, DOLK, DPAGT1, DPYD, EFHC1, EIF2B1, EIF2B2, EIF2B3, EIF2B4, EIF2B5, EMX2, EOMES, EPM2A, ETFDH, FGD1, FGF8, FGFR3, FH, FKRP, FKTN, FLNA, FOLR1, FOXG1, FUCA1, GABRA1, GABRB3, GABRD, GABRG2, GALC, GALNS, GAMT, GCDH, GCSH, GFAP, GLB1, GLDC, GLI2, GLI3, GLRA1, GLRB, GNE, GNPTAB, GNPTG, GNS, GPC3, GPHN, GRIA3, GRIN2A, GRIN2B, GUSB, HEXA, HEXB, HGSNAT, HPD, HRAS, HSD17B10, HYAL1, IDS, IDUA, INPP5E, KAT6B, KCNA1, KCNJ1, KCNJ10, KCNMA1, KCNQ2, KCNQ3, KCTD7, KDM5C, KIFBP, KRAS, L2HGDH, LAMA2, LARGE1, LBR, LGI1, LIG4, LRPPRC, MAP2K1, MAP2K2, MAPK10, MBD5, MCOLN1, MCPH1, ME2, MECP2, MED17, MFSD8, MGAT2, MLC1, MOCS1, MOCS2, MOGS, MPDU1, MPI, NAGLU, NDUFA2, NDUFS1, NDUFS3, NDUFS4, NDUFS7, NDUFS8, NDUFV1, NEU1, NF1, NHEJ1, NHLRC1, NIPBL, NOTCH3, NPC1, NPC2, NPHP1, NRAS, NRXN1, OPHN1, PAFAH1B1, PAK3, PANK2, PAX6, PC, PCDH19, PCNT, PDHA1, PDSS1, PDSS2, PEX1, PEX12, PEX14, PEX2, PEX26, PEX3, PEX5, PEX6, PEX7, PGK1, PHF6, PIGV, PLA2G6, PLP1, PMM2, PNKP, POLG, POMGNT1, POMT1, POMT2, PPT1, PQBP1, PRICKLE1, PRICKLE2, PRODH, PSAP, PTCH1, PTPN11, QDPR, RAB39B, RAB3GAP1, RAF1, RAI1, RARS2, RELN, RFT1, RNASEH2A, RNASEH2B, RNASEH2C, RPGRIP1L, SAMHD1, SCARB2, SCN1A, SCN1B, SCN2A, SCN8A, SCN9A, SCO2, SDHA, SERPINI1, SETBP1, SGSH, SHH, SHOC2, SIX3, SLC17A5, SLC25A15, SLC25A19, SLC25A22, SLC2A1, SLC35A1, SLC35C1, SLC46A1, SLC4A10, SLC9A6, SMC1A, SMC3, SMPD1, SMS, SNAP29, SOS1, SPTAN1, SRPX2, STIL, STXBP1, SUMF1, SURF1, SYNGAP1, TACO1, TBX1, TCF4, TMEM216, TMEM70, TREX1, TSC1, TSC2, TSEN2, TSEN34, TSEN54, TUBA1A, TUBA8, TUBB2B, UBE3A, VDAC1, VPS13A, VPS13B, VRK1
Column: pone.0150426.s002.xlsx-Sheet1-A2BP1
Caption: [18] of 777 individuals provided by the CeGaT diagnostic lab (http://www.cegat.de, genes listed in **S1 Table**)  List of genes included in the gene panel.(XLSX)  Click here for additional data file

Paper: PMC4798642
